Paper: PMC9140884
Gene lists read by software from the paper's tables and supplementary files (Rummagene). Names were converted to human gene symbols, whatever the organism studied; row order is not kept.

Column: entropy-24-00722.nxml--Feature_Subset
Caption: (ACC), F1-score (F1), kappa (K), mining the best combination of behavior category feature data. **Table 4**  E-learning behavior feature setF0F1F2F3F4F5F6F7F8F9F10F11F12F13F14
Genes (10): F2, F5, F3, F9, F12, F11, F7, F8, ATP5PF, F10
